Source: Rummagene, which extracts columns of genes from supplementary tables. Genes are given as human symbols even where the study used another organism, and not in the table's order.

Genes (801): CLMN MTFR2 NECTIN1 NABP1 ENTPD2 IFITM10 APOL2 FXYD6 CENPU ANK2 PFKP PLOD2 YPEL1 PCDHAC2 FASN TIGAR SORT1 AOX1 ACAP1 CDA SLCO1B3 TMPO DRP2 CLK1 LTV1 CDKN3 ODC1 TBC1D3F NOL12 CCNE2 PLK1 MELK ESPL1 EXOSC4 PLA2G4A EFEMP2 PUS1 AMD1 TMEM8B DGKD HNRNPAB CXCR4 BRCA1 MPP2 MRPL52 WDR17 ZC3H6 MCIDAS OAS3 NQO1 AQP3 HSPBAP1 GLDC CCDC183 TRAIP DOLK UBE2T AKAP6 NCAPH ALAS1 STRC WDR77 CDC7 LRP1 FKBP5 COMMD4 SERPINE2 AP5M1 SDCBP2 NCOA5 PIM1 PLXNA3 KCNK6 OSTM1 CENPN KCNH1 ARHGEF4 SLC2A6 TRMT10C KIF15 SDSL ATG9B PMCH ESYT2 STC2 PSMD6 FBXL20 NDRG1 PRSS53 PEAR1 TRIQK KIF18A FILIP1L TCAF2 TRPM2 SNN TRIM73 APOBEC3B MXD3 FAM222A TSEN15 NCAPG2 CTSV HENMT1 SPAG4 SLC25A33 ZNHIT2 ATP1B1 FAM114A1 FOXRED1 KLHL35 NDC80 DPH2 ATP2B4 EGFR LIAT1 JAK3 CDON MARS2 PGP TIMM8B GTF3C6 PPIL1 LRRC3 EIF4E3 GNPDA1 LSG1 DENND2A SERPINE1 NOL6 N4BP2L1 PPARGC1B PSPC1 BARD1 SYNGR3 ALDOA KIF20A EMC10 RDH11 ASPM RASSF10 PDGFB AAGAB VPS45 ANAPC7 CD68 PAG1 ATE1 ACOX2 IFFO1 COL5A1 CDHR5 CDCA2 ZMPSTE24 MXD1 C1S KLF7 FH FHIP1A GATA6 GOT1 KDM7A PIERCE1 DPH6 SLC29A4 ADAT1 GLYCTK NOL3 PDZK1IP1 PSMD1 PRLR PBK GPATCH4 TRIM74 ALS2CL F3 BEND3 SAMD4A ESCO2 HOMER1 TBC1D31 VRK1 SLC36A1 IL18BP IDH1 TUFT1 RLN2 LEPR MAF GAL3ST1 P4HA2 TXNDC9 RNASEH2B BUB1B PCDHAC1 PASK SMPDL3A SGO2 RASSF7 CSTF2 SIRAL1 ARMC7 PDSS1 FOXM1 TMT1B MACROD2 CENPM SPAG5 TCHP ANO6 NEK2 CREB5 HYKK HCN2 HEATR3 TGFB2 KNSTRN FXYD2 EIF4A2 MAFB SRSF2 LOXL2 ERO1A HMBOX1 SFXN5 INSIG2 ORC6 SYNPO PCSK9 MUTYH DRD4 FCMR PIF1 RBPMS LIN52 GADD45B DLK2 GPI SLC25A13 PCNA DUSP8 DHCR24 ATP6V0D1 BLM NDUFS6 ELOVL6 TMEM158 PYCR3 IGFBP1 ADCK1 PRKCH B4GALNT2 SLC2A3 SPA17 RIOX1 COL7A1 COL11A2 SURF2 NCAPD3 LMNTD2 ENO2 GINS3 SRSF7 PIGZ GASK1B CYCS CDCA5 TOP2A IGSF8 P4HA1 ADM ITGAX MED27 PSME3 RPGRIP1L RNFT2 SLC5A6 KRT4 TPM1 EFNA1 PKD1L2 CCNF SRSF3 CCNA2 AIFM1 CENPS-CORT RIBC2 HSPA4 HMBS TMEM45A CACNA1H XRCC2 EPPK1 ING4 CASTOR1 MST1 RRAS HAPLN3 GEN1 TMEM74B UNC5CL FAABTP EFNA3 EFNA5 HHLA2 NSMCE4A ABCC2 GFM1 KIF9 ACACA SLC38A12 ZDHHC14 GATA2 SKA3 ALDOC CCNB2 PTPN22 RRP36 EMP2 GALNT4 PPP1R3C EDN2 WDR62 OBSCN MNMIP1 KCNF1 NUDT1 RMDN2 CDCP1 STEAP1 FAM219A AJUBA LAMB3 KDM8 TPX2 CDH17 TACC3 NDUFAF4 PIWIL2 KIF4A HNRNPM UBE2S ABCA12 PIMREG SUV39H1 SPRTN RNASE4 TOR3A ASF1B LCMT2 MFSD1 B3GNT4 PLSCR4 HMGB3 WARS1 SLC25A44 ATP6V0A2 POLA2 CFAP96 SUV39H2 TSEN2 DDX20 SLC28A1 ELAC1 SRSF10 KIF24 FSTL3 PTAFR USB1 HCFC1R1 GFPT2 SLC25A45 PSORS1C2 TRA2B AIMP2 KLF8 FAM149A KCTD11 PCLAF PCDHGC3 LGI4 VPS18 KIF18B PKMYT1 DNA2 SFXN3 UCP3 ARRDC3 MKI67 DEGS2 SOX2 PIK3R3 ABHD6 DDX28 FSTL1 CLSPN GBP2 RORA FGA POP1 STIL LMNB1 PDLIM2 OSMR CITED2 ST7 PPFIA4 ZNF385C BICDL1 OAS1 PDE12 COQ2 DLL4 HIGD1A SCFD2 CEP55 NR6A1 DHX29 HAUS8 SLC16A7 NIP7 VPS50 FBXL16 SCD DUSP1 TIAM2 CKS2 LOX SLC12A2 TUBB1 FANCD2 CDCA3 MANSC1 SETMAR TUBGCP5 RBMS2 SAMD15 FAT4 APOBEC3A AURKB AUNIP TMEM138 MCOLN1 PDZK1 STOX1 LARS2 ENOX2 H1-2 HBEGF MAST1 PER1 TTF2 DYNC2I2 ABCG2 LIPG HERC5 ADAMTSL4 TBC1D3 FBXL8 ARSB VEGFA GREB1L CACNB3 GPR153 AGMAT ATPSCKMT PFKFB2 FBXO30 THAP2 ARHGAP11A PIR HASPIN DNAJC30 H2AZ1 NIPA2 TNNT2 FIRRM DDIAS RNASEH1 NOP2 SYCE1L NUF2 IL1RAP CYS1 RBMS3 AHNAK CLN6 TMEM61 ANGPTL4 SACK1D APOL1 PPP1R18 CDCA8 LAP3 TP63 IFT27 DSCC1 SEMA5B ADH1C TSSK3 TNS1 OPTN KIF11 WNK2 CREG2 MARCHF4 NDOR1 GBX2 SLC11A1 EDNRA DCLRE1B CENPI AHNAK2 FERRY3 COMMD8 PINX1 GPR155 BHLHE40 PSG5 ITGB3 PCSK7 EGLN3 ZWINT POC1B-GALNT4 EBF4 LMOD1 TCF19 DDIT3 SHC2 MBNL2 CSPG4 AMY2B H2AC6 SEMA3B UQCC2 YPEL3 GTSE1 THAP10 PPM1N RPS6KL1 GJB3 CATSPERG DTYMK ALDH16A1 ASRGL1 BNIP3 PRC1 PCYT2 DNMT3B H2BC5 CCN5 MPV17L2 USP13 CPSF3 CENPA LARP4 GRWD1 PTPRM PHLDB2 POLR3B BACH1 ZWILCH TOE1 CDC25A TNFRSF11A PDK1 GRB7 IMPG1 CDC20 SLC6A8 FXYD6-FXYD2 SNRNP40 DNMT1 TIPIN MXI1 TACC2 CLIC3 GBE1 KIF23 ARLN SFPQ TEDC2 BRMS1 ABCB8 C8orf58 METRNL PIGW H2AX PTTG1 ITGA5 CTIF POLE2 FANCM FAM81A CEP76 GRIN3B HSPH1 AMDHD2 RNF157 HAVCR1 MMACHC TAF6L CHAC2 SLF1 WDR4 URB2 CREBRF CCBE1 NUSAP1 TEDC1 MRPS11 CENPW NEK6 CIP2A GPR132 C1R TIMELESS SNRNP25 HARBI1 PFKFB4 SEPTIN1 CHAMP1 UACA PLAUR STAC ATP5MF BIRC7 CENPP ANKRD44 C9orf152 CCDC18 IFI35 SLC2A13 SLC35G1 RAB6B INSR POLQ SLC45A4 MCM10 SF1 CAV2 HAT1 MT1X OIP5 BIRC5 JAM3 IL11 HMMR UTP15 BUB1 PARPBP THEMIS2 TRAM1 SFXN2 MAPK8IP3 CCN4 YPEL2 IFIT1 SLC43A2 CCDC150 HGH1 YPEL4 DDC DLGAP5 TIMM10 ERRFI1 VIM PGK1 ZBTB25 ERCC6L RNF112 PTGS1 KIF2C TGM2 TMEM91 STX16 SLC6A9 SREBF1 EEF2KMT MTMR11 RRM2 TBX3 KRT80 COA7 BNIP3L N4BP3 POLR3K PLXNC1 RHEBL1 SLC26A2 PNO1 AMPD3 SUSD2 HK2 RRS1 CEP41 CFAP184 MSS51 CCDC198 TROAP CDK1 QSOX1 NYAP1 SNRPD1 FANCI COQ3 TIMD4 SKA1 AURKA GRHL3 CIAPIN1 CENPE TMEM44 SEMA4B IL15 ANKRD24 DDIT4 HILPDA CEBPA A1BG CCNB1 PNCK SLC2A1 PSORS1C1 TMEM70 MMP7 SLC22A17 CD22 PDCD2 E2F2 JUN OPA1 STC1 MYO15A RTN4IP1 PHACTR2 KPNA2 ATR LGALS1 HSPB8 SLC30A4 HSPA14 INHBA FHL2 DOK7 TCP11L2 PAK1IP1 LIMS2 LRR1 FAM111B GDAP1 OPA3 XXYLT1 CAV1 PNPT1 NLRC5 PSRC1 CIMAP1B RASD2 TMEM177 CTSC SPOCK1 CENPF TNXB CDX2 RTKN2 BTG1 PIWIL4 POC1A SEC14L4 PLIN4 TRAPPC13 LSAMP GINS4 RCBTB1 CPSF2 COX6B2 GGCT HES6 DEPDC1 TUBG1 OSGEP STBD1 L3MBTL2 PLEKHG5 CYB5R5 ATP6V0E2 DEPDC1B IGFBP3 FEN1 IDI1 PRRT2 PPP1R13L ELL2 DBF4 FGFBP1 L1CAM DHX35 SGO1 ABCF2 SF3B4
Column: MOL2-13-1490-s002.xls-Table_S2-Table_S2_Summary_of_901_Differentially_expressed_genes_shared_in_two_cell_lines
Caption: Table S1. Summary of RNA‐seq data production and alignment result. Table S2. Summary of 901 Differentially expressed genes shared in two cell lines. Table S3. Differentially expressed genes with multiple characteristics. Table S4. GO enrichment analysis of 357 Differentially expressed genes involved with metabolic process. Table S5. Summary of MeDIP‐seq and hMeDIP‐seq data production and alignment result. Table S6. Summary of significantly differential regions of histone modifications in the two cell lines. Table S7. 29 candidate genes with multiple characteristics. Table S8. Public datasets applied. Table S9. Primer sequences for RT‐PCR  Click here for additional data file

Genes (97): MAF XXYLT1 TGFB2 NOL3 PCSK9 ERO1A PFKP RDH11 STC2 CCN4 RORA TNS1 BARD1 KCTD11 PAG1 TMEM45A ANGPTL4 PSMD6 PGK1 EFNA1 GPI VEGFA P4HA2 ENO2 EGFR LRP1 C8orf58 SPOCK1 HNRNPAB PIWIL4 BNIP3 GREB1L LOXL2 DDIT4 PLA2G4A SUV39H2 INSIG2 ELL2 SLC28A1 KDM7A CXCR4 AAGAB GBE1 DNMT3B ALDOC HK2 IGFBP3 CITED2 KDM8 NDRG1 GFM1 PIWIL2 TSEN2 PDGFB PTPRM ADH1C GATA6 IDH1 NCOA5 SLC2A3 INHBA SUV39H1 SLC2A1 SEMA4B SPAG4 EGLN3 CAV1 ADM VRK1 PPP1R3C ARRDC3 BACH1 GADD45B H2AZ1 SLC26A2 DNMT1 FH SEMA5B ERRFI1 DRD4 TMEM44 P4HA1 KRT80 N4BP3 SCD RASSF7 ALDOA STOX1 PPP1R13L PLOD2 HAT1 ITGA5 GALNT4 PDK1 SACK1D AHNAK PFKFB4
Column: MOL2-13-1490-s002.xls-Table_S3-Table_S3_Differentially_expressed_genes_with_multiple_characteristics

Genes (29): PGK1 SUV39H2 SLC26A2 STOX1 DDIT4 LOXL2 DRD4 BNIP3 ENO2 ALDOC ANGPTL4 PDK1 PLOD2 KDM8 SLC2A1 ALDOA GPI GBE1 HNRNPAB GREB1L EFNA1 BACH1 DNMT3B PCSK9 PIWIL4 ADH1C PFKP SPOCK1 SUV39H1
Column: MOL2-13-1490-s002.xls-Table_S7-Table_S7_29_candidate_genes_with_multiple_characteristics

Paper: PMC6599842
